Gene lists read by software from the paper's tables and supplementary files (Rummagene). Names were converted to human gene symbols, whatever the organism studied; row order is not kept.

Genes (459): GLMN ST3GAL2 NR1D1 EZH1 ZNF487 TMC8 PRG4 N4BP3 FAM193B SNX29 C6orf52 ANK2 LDLRAD1 SERINC2 IL18BP IBA57 CENPS SAMD9L CLCN5 BCL2A1 CCDC17 IL27RA ARHGAP20 NAALAD2 GAS7 MMP16 S100P IFFO1 ITPKB RNF125 PLCB2 COL6A1 ANKRD54 EBF1 MCUB SLC25A33 RASA3 TMEM14A DPYD GSDMD EMILIN2 TMCC3 TMC4 SMIM26 XDH NHSL2 DNAL4 SLC6A8 IL7 COL1A1 NDUFA1 IL11RA PLEKHG1 RASSF9 SLFN11 PAQR8 HLA-DRA CCDC3 SLC27A2 GADD45B HES1 KLHDC7A RTL8A FLRT2 TMED1 RFTN1 LRCH2 GBP4 PHACTR1 RAB30 IGDCC4 GPR132 GREM2 CHMP6 KCTD7 AP1S2 UBE2D4 LEKR1 EFNB1 TTLL1 PODXL2 SMIM10L1 DERL3 CDK5R2 SMPDL3A CREM BTN3A1 ERO1B AGPAT4 TMEM151A ADAM19 LGALS9 TRABD2A MOSPD1 RSPH3 TMEM92 AK9 SLC19A3 AOX1 VCAN DGAT2 CFAP251 MOXD1 HIGD1A PLA2G6 GNG2 AQP7 TWIST1 NAT9 PRDM5 METTL27 VASH1 MB CDHR3 AASS IER3IP1 PDK4 WIPF1 FXYD6 PRDM8 AIFM3 PKIA TMA7 GPRIN3 ARAP2 BANK1 STPG1 TPPP3 IL4I1 IGSF10 MAP4K1 DNAI4 MRPL18 PLCL2 ICAM3 AKR1C1 JCAD EFNA3 C1orf53 AOC3 CCDC157 CTHRC1 ADGRA2 DENND6B GRK5 DRC10 ITGA7 GJC2 ATP8B4 LEPR ZNF783 NLRC3 CPQ HLA-DMB ITGA4 KBTBD8 GALNT16 BACH2 OLFML1 ACAP1 ADM2 HYAL3 DOK5 NECAB2 CLEC2D MTMR8 ANGPTL1 SUPT3H GAB3 MAP2K6 IRF1 THBD SLC8A1 CYP1B1 LRRC8C CFAP43 SPHK1 SVEP1 SRPX2 SLC27A3 ZC4H2 SERPINE2 CTC1 MITF SLC16A7 TMEM37 KIAA0513 APOO IL18R1 ZSCAN5A SP140L ST6GALNAC6 SNCA SS18L2 PCDH18 STAT4 SYNE1 ASB9 MTIF3 TXNDC5 GPR37 STON1 MME ALDH1A2 ITGAX PHLDA2 PCOLCE DLC1 EVC2 OSCAR BST1 PINX1 CIITA DLEC1 DNM3 FYB1 FMNL1 IL7R LSR NRXN2 LRRC49 SLCO2B1 HSPA12B TBC1D1 STAT5A ITGB7 FAM78A SH3BP5 SLC7A7 SPNS3 CEP85L STK17A SLC12A4 IL3RA FAM227A TRAF1 SLFN12 KCNN3 ADGRD1 RPTOR ENKUR LTBP2 IRF5 KLRG1 PLAC8 HS3ST3B1 IFI16 COL16A1 COL28A1 ANKRD44 NUAK1 DPYSL3 CFH PRPS2 CTSW GXYLT2 QTMAN PSMB10 ADAP2 IFIT2 S1PR2 MMP3 ANKRD22 ALDH2 QPRT ADAM12 GPD1 ICA1 HOXD10 SPRY4 EXOC3L4 FLVCR2 TRPV2 CORO2B PLXNB3 CD40 STARD8 RSPO3 GPX3 TMEM232 IL1R1 FANK1 IQCK PLEK2 CLMP SLC25A53 RECK CTNNA2 YPEL4 LAYN TNXB TRIM36 LRP2BP RAP1GAP CPVL RELB PRDM11 PIK3CG GLIPR1 CSF2RA C1QTNF1 SHC3 ANKDD1A SORCS2 BOLA3 SLC25A4 CACNG6 TRIM65 GPR183 ROR2 SDR16C5 CFD TSPAN8 TLL1 NRIP2 ANTXR2 MIEN1 TAFA5 NAP1L3 ITM2A IL15RA LAP3 ABCB1 C2CD2 VAMP1 PRDM1 PRKAA2 MYO1F ADSS1 DLG3 ATP2B4 ANKRD37 CNRIP1 GMIP CCR1 COQ10A BCL11B DCP2 ITIH5 CLDN15 THSD7A STX11 LOX MDGA1 OASL GCAT FABP5 SMDT1 CASS4 APOE LYPLA2 ILK FUOM EVI2B VSIR PTPRC EPHA3 TLCD1 ICAM1 SPATA24 DDIT4 ATP10D FERMT3 ERAP1 MAP1LC3A CYRIA TTC39B DDX60L MRPL57 HOXD9 PCSK5 HPSE CMTM8 COA5 ANXA6 SH3TC1 GATA6 PRR15L CD83 ALOX5AP LRRC69 GPNMB SAMD9 KCTD12 NALF2 UNC13D CRISPLD2 EPCAM ENC1 GRAP2 TLR3 PAM16 LRP1 GEMIN7 ZNF354C FOXP2 FOXP4 TRIM22 DYRK1B CD38 PIERCE2 ARHGAP22 ACVRL1 ARHGAP45 CNTN1 TMEM140 IRF4 LRRC43 IFITM2 MVB12B SNCAIP ZNF573 C9orf152 CEACAM6 CD47 FAM222A SORBS1 CHGB ITGAM JRK IKBKE C7 PTGS1 HHIPL2 SLC7A9 EFCAB6 CES1 KRABD2 P2RY6 FGL2 PLAT PDE5A EBF3 XYLT1 HSPG2 ZFP41 DOCK6 PEX7 AGAP2 TNS1 PDE1A CCSER1 TMTC1 GLIPR2 PCDHGA11 SPATA18 MCAT DYNLT2B GON7 PPWD1 FOXF2 CCL5 CHSY3 GREM1 GDPGP1 TMEM229B C19orf73 LHFPL6 LCP1
Column: Table_4.xlsx-Sheet1-ID
Caption: patients with radiotherapy versus those without radiotherapy (p-value<0.05) ( Figures 1A, B ) ( **Supplementary Table 4**)  The list of DERRGs in breast cancer  Click here for additional data file

Genes (108): C19orf33 GBP5 ZNF703 THSD4 GATA3 DNAJC12 CD3D COX6C SMIM22 RERG SPDEF GZMK TMC4 KCNJ3 IL2RG AZGP1 CACNA2D2 METRN NECAB3 ESR1 SEMA3B SERPINA6 KIF12 SYT13 CYP2B6 MISP3 CARTPT NKAIN1 AKR7A3 LCK FOXA1 CCL19 DOK7 DEGS2 INSYN2A FAM234B DIO1 BMPR1B SLC39A6 TRH ZG16B KLHDC9 H2AJ JCHAIN CD2 RHBDL1 IL7R PKIB CYP2A6 PCP2 NKG7 HPN PHGR1 CST9 FBXL16 CXCL13 MAPT LOC102723407 EEF1A2 AFF3 CXCL9 NPY1R NPNT FGFR3 SERPINA5 CXCL11 CPB1 LYZ CA12 OR2I1 TMPRSS6 CXCL10 KRT18 AGR2 MLPH CCNP TMEM145 STC2 IGLL5 CGA MISP GAMT AGR3 PTPRC NEURL1 TFF1 RAB26 SERPINA11 NCOR2 DHRS2 STARD10 PLPPR3 GZMA CD79A PRR15 UBD TNNT1 CCL5 IGFBP2 CCL21 FDCSP CD3E SYNE4 IDO1 PRR36 TFF3 RIMS4 MSMB
Column: Table_5.xlsx-Sheet1-probe
Caption: 100 up-regulated marker genes in each consensus cluster were selected ( Figure 2F ; **Supplementary Table 5**)  The top 100 up-regulated marker genes in each cluster  Click here for additional data file

Paper: PMC10623135
